Paper: PMC3426452
Gene lists read by software from the paper's tables and supplementary files (Rummagene). Names were converted to human gene symbols, whatever the organism studied; row order is not kept.

Column: v1.xml-Table_1-Unnamed_0
Genes (7): APMAP EPHX1 HEBP1 MT-ND1 PIGS SCCPDH TRABD
